Source: Rummagene, which extracts columns of genes from supplementary tables. Genes are given as human symbols even where the study used another organism, and not in the table's order.

Genes (11): C5, C6, PSMB9, AP5Z1, C3, PSMB8, C9, C12orf57, C2, PSMB10, C7
Column: main.nxml--Unnamed_2
Caption: cells. A third subunit, PA28gamma (254aa), is the Ki antigen. Nomenclature is complex: see **Table P2**  Proteasome subunitsHuman equivalentiotaC3C9C6zetaC2C8LMP2MECL1C10C7LMP7C5N3/beta

Paper: PMC7271153
